Paper: PMC13668634
Gene lists read by software from the paper's tables and supplementary files (Rummagene). Names were converted to human gene symbols, whatever the organism studied; row order is not kept.

Column: jci-136-205631-s295.xlsx-Figure_1E-Unnamed_1
Genes (6): RYR2, ITPR2, RYR1, RYR3, ITPR3, ITPR1

Column: jci-136-205631-s295.xlsx-Supplementary_Figure_3E-Unnamed_1; jci-136-205631-s295.xlsx-Supplementary_Figure_4D-Unnamed_1
Genes (6): MAP1LC3B, GABARAPL1, ULK1, BECN1, ATG7, ATG5

Column: jci-136-205631-s295.xlsx-Supplementary_Figure_3H-Unnamed_1; jci-136-205631-s295.xlsx-Supplementary_Figure_4G-Unnamed_1
Genes (5): CCL2, IL6, ICAM1, TNF, IL1B
